Gene lists read by software from the paper's tables and supplementary files (Rummagene). Names were converted to human gene symbols, whatever the organism studied; row order is not kept.

Genes (5): FGF10, FGFR1, FGF3, FGF9, FGFBP1
Column: v1.xml-TABLE_4-Marker_1

Paper: PMC3387510
